Paper: PMC6058387
Source: Rummagene, which extracts columns of genes from supplementary tables. Genes are given as human symbols even where the study used another organism, and not in the table's order.

Column: 13072_2018_211_MOESM2_ESM.xlsx-Supp_Table_3-Unnamed_4
Caption: starting our cell sorting approach, we performed an initial DNA methylation screen on unsorted 1**2**  Additional file 2. Supplementary Tables
Genes (124): ABTB2 ACVR1C AHCYL2 ALDH1A2 ALDOA AMPD1 ARHGEF7 ATXN1 AXIN2 BAZ2A BCKDHB BDNF BICDL1 BLCAP BTG1 C1QTNF1 CACNB4 CCND1 CHRNB2 COA8 COL5A1 CPNE5 CRABP1 CSMD1 DACH1 DCUN1D5 DDIT4 DHRS3 DNAJB6 DOT1L ELK4 EMB EMC3 ENTPD7 EYA2 GABRD GALNT9 GLIS3 GNAS GP5 GPATCH2 GPR176 GPSM3 GREM1 GTF3C1 HFE HOXA4 HPCA IFFO1 IGFBP3 IGSF9B INF2 JAM2 JPH3 KCNAB2 KCNQ1 KIF17 KLHDC4 KLHL38 LCK LIMS2 LMF1 MAN1A2 MCF2L MEIS1 MGAT5 MKLN1 MKRN3 MYCBPAP MYRIP NADSYN1 NAGLU NAPG NFKB2 OAF OVOL1 PCDHA2 PCDHGA4 PDZRN3 PEX12 PHF12 PLCG1 PPP1R1C PRKD2 PROKR1 PRSS12 PTPRA RASGEF1C RNFT2 RPS6KA4 SCHIP1 SDC2 SESN3 SFSWAP SHISA4 SLC22A23 SLC24A1 SLC2A10 SMAD3 SMDT1 SMTN SNX29 STPG3 STRN4 SYT10 TAFA1 TAS2R16 THPO THSD1 TMED2 TMED7-TICAM2 TMEM38B UBE2D2 UBR7 UBXN6 USF1 WDR75 XPOT ZC3H18 ZNF165 ZNF250 ZNF354A ZNF521 ZNF660

Column: 13072_2018_211_MOESM2_ESM.xlsx-Supp_Table_4-Unnamed_4
Caption: starting our cell sorting approach, we performed an initial DNA methylation screen on unsorted 1**2**  Additional file 2. Supplementary Tables
Genes (121): ADRB1 AKAP6 ALX1 ANAPC11 AQP5 ARPC1B ATP1A1 BHMT2 BLCAP BLK BMP8A BTBD3 CCDC33 CCDC85C CCNO CEP55 CLIC6 CNTN2 CREBBP CRH CTR9 DRD3 EIF2B3 ELOVL2 EML2 EN2 ERG EVX2 FEM1C FHL2 FKBP5 FOXG1 FUT4 GALNT11 GJC1 GTPBP1 H4C6 HENMT1 HILPDA HLA-F HMX2 HNRNPF HOXC4 INHBA IRX5 KCNMA1 KIAA1143 KL KLF14 KLF5 KLHL40 KRT80 LIPT2 LRIF1 LZTFL1 MACROD2 MAFB MECOM MKRN3 MMP15 MOCOS MYB NFKB2 NHLRC1 NKAPL NPR3 NUS1 OSR2 PCDHGA4 PDIA3 PHTF1 PIP5K1B PLEC POU3F1 PRDM2 PRDM6 PRKG2 PRLHR PRMT8 PRRT1 PUM1 RAB3IP RANBP17 RCC2 RPL6 RPP25 RSRC1 RYBP SH2B3 SHOX2 SLC12A5 SLC2A14 SLC44A2 SLCO3A1 SLX4IP SORT1 SPAG6 SPC25 STIL SULT4A1 TACSTD2 TANC1 TBR1 TBX15 TBX20 TDP1 TLX3 TRIL TRIM59 USP35 VGLL2 VIPR1 VPS52 WDFY2 WNT2B XKR6 ZBTB44 ZFR2 ZNF577 ZNF613 ZNF653

Column: 13072_2018_211_MOESM2_ESM.xlsx-Supp_Table_5-Unnamed_4
Caption: starting our cell sorting approach, we performed an initial DNA methylation screen on unsorted 1**2**  Additional file 2. Supplementary Tables
Genes (138): ADAMTS9 AEBP2 AGPAT5 ALK AP1B1 AP2A2 ARID3A ASCL4 ASIC3 ATXN1 B3GALT2 BAMBI BCAS4 C1S C5orf47 CALCA CALY CASP10 CDH13 CFLAR CHID1 CHLSN COQ8A CSF1R CYB5R4 CYBA CYTH3 CYTH4 DDI2 DYDC2 EDC4 ENAM ETS2 FAM187B FAM89B FEN1 FKBP10 FOXP4 GABRG2 GAS2 GCHFR GNAI1 GPSM1 HBM HHAT HLX HNRNPM HOXA7 ICAM4 IER3 IKBKB INF2 IQSEC1 ISLR2 ITGA7 KALRN KIAA0232 KIFBP KLHL26 KLLN KSR2 LILRB3 LIMCH1 LOXL2 LRPAP1 LYPD3 MAFA MEOX2 MFHAS1 MNT MPP7 MRNIP MRPL24 MVP MYO1E NARS2 NAV3 NEXN NFIA NFIX NFKB2 NIP7 NOD1 OSER1 PAN3 PARK7 PCNT PI4K2A PLCL2 PLEKHG1 PODXL POLDIP3 PRDM16 PRIM1 PROK1 PXN RACK1 RASSF9 RBM28 RFTN1 RGPD3 RGS10 RGS19 RINT1 RNF44 RNF8 RPS6KA2 SACK1G SAMD11 SLC23A1 SLC25A32 SLC25A45 SLC39A6 SMG6 SNRNP48 STK24 SYNJ2 TEX264 TMC5 TNXB TOR1AIP2 TP53BP1 TRIM26 TSHR UBE2J2 UNC5A VAV2 VGF VOPP1 WBP1L WDR37 ZFP36L2 ZFTRAF1 ZNF226 ZNF532 ZNF566 ZNF717 ZNF823

Column: 13072_2018_211_MOESM2_ESM.xlsx-Supp_Table_6-Unnamed_4
Caption: starting our cell sorting approach, we performed an initial DNA methylation screen on unsorted 1**2**  Additional file 2. Supplementary Tables
Genes (123): ABITRAM ACAP3 ACTN4 AGPAT4 AMER3 AMIGO3 ANKRD11 ANKRD13D ARL4C ASAP3 ATP4A BMP8A CACNA1G CAMKK2 CCDC85C CELSR3 CLDN15 CRACDL CREBBP CRYL1 CSRNP1 CXXC5 DAPK1 DIO3 EBF3 EIF2B3 ELMO1 ELOVL2 EML2 FBLL1 FHL2 FKBP5 FOXG1 FUT4 FZD1 FZD9 GATD3 GJC2 GLRA1 GRAMD2A GRB10 GUCD1 HLA-F HOXA2 HOXA3 HOXA5 HOXB8 HOXC4 HOXD9 HYAL2 IGSF21 INSYN1 IRX1 KCNK9 KCNS1 KCTD18 KLF14 KY LHX8 LMX1A LPAR3 LRBA LRFN1 M1AP MAFF MBNL2 MDGA1 MEIS2 MEX3D MOGAT2 MOV10L1 MRPS22 MZF1 NGFR NHLRC1 NKAPL NT5DC3 OBSCN PAX2 PCDH17 PCDHGA4 PFDN6 PHAF1 PHAX PITX1 PITX2 PLEC PPARGC1A PRDM16 PRDM2 PRLHR PTPRG RARA RHPN2 RPP25 RPS6KB2 RRP9 RUFY1 SHOX2 SLC12A5 SLC2A6 SP8 SPATA18 SPIDR STAG3 SYNJ2 TASP1 TCF21 TFAP2E TMEM190 TNFAIP1 TOMM20L TRIM59 TRIM71 TTC22 UBXN11 VSIG8 ZFAND4 ZIC1 ZIC5 ZNF518B ZNF532 ZNHIT6

Column: 13072_2018_211_MOESM2_ESM.xlsx-Supp_Table_7-Unnamed_7
Caption: starting our cell sorting approach, we performed an initial DNA methylation screen on unsorted 1**2**  Additional file 2. Supplementary Tables
Genes (119): ABCA10 ADAMTSL2 ADD2 ADGRF5 ADPGK AHDC1 AJAP1 ANKRD11 ANO10 AP2A2 ARHGEF4 BAIAP2 BANP C1orf159 CACNA1B CACNA1H CACNA1I CALHM1 CARM1 CD302 CELF4 CFAP90 CLPB CLSTN1 COL18A1 COL6A6 CPLX1 CPSF1 DBH DDX60L DGKI DYRK2 ETS2 FIGNL2 GAL3ST2 GNE GRAMD4 GRM2 INPP5A INSYN2A JAKMIP2 KCNIP4 KIF26B KIRREL1 KIRREL3 KLHL29 KNDC1 LFNG LHFPL5 LNX1 LONP2 MAD1L1 MAPK10 MAPK13 MARK2 MB21D2 MEGF10 MGAT5B MICAL2 MOV10 MRGBP MTHFD1 MYH10 NAA60 NDUFAF8 NPRL3 NSD1 NUP93 OPCML OSBPL10 PAK1 PGBD5 PGCKA1 PHF12 PIK3CD PITPNA PITPNM2 PKNOX2 PLXNA2 PPFIA1 PPP1R13B PRKAR1B PRKCZ PRKD2 PRKDC PTPRF PTPRN2 PWWP2B RAP1GAP RFTN1 RIMBP2 RIMS4 RPS6KA2 RRM2 SAMD12 SEC14L1 SENP6 SFSWAP SHANK2 SIAH3 SIL1 SLC68A1 SMIM3 SPATS1 SPECC1 SRRM3 SYNPO TACC2 TBCB TBCD TEX14 TEX29 TPPP TRAK1 TUBGCP3 UPF1 USP6NL VGLL4 WDR64

Column: 13072_2018_211_MOESM2_ESM.xlsx-Supp_Table_12-Unnamed_4
Caption: starting our cell sorting approach, we performed an initial DNA methylation screen on unsorted 1**2**  Additional file 2. Supplementary Tables
Genes (124): ABLIM2 ACAN ADNP ALS2CL AMPH ANKRD11 ANXA4 APBA1 BATF2 BCAN BCL2L13 CAMK2D CDKAL1 CIZ1 CLEC16A CLPB CLSTN3 CLU CMSS1 COPS9 CPXM2 CSGALNACT1 CSNK1D DCP1A DDX11 DDX24 DKK3 DLG4 DLL4 DPEP2 DPYSL2 DROSHA ECM1 EHBP1L1 EHF EPHB6 ERC2 ERCC4 FAM13A FAM53B FAM78A FAP FAR2 FBXL18 FHIP1A FKBP5 GALNT6 GAP43 GAPDH GDPD5 GGA2 GNG7 GPS2 IFFO1 IFIT1 IFIT2 INMT JAM3 KCNH2 KCNK10 KCTD18 LY6G5C MACF1 MAD1L1 MAMDC2 MAPK8IP1 MAPK8IP2 MAPKBP1 MAST1 MGAT4B MKLN1 MR1 MRPL23 NGLY1 NME9 OCLN P2RX3 PAFAH1B1 PARD3 PCDH1 PIK3R1 PKM PRDM10 PRDM2 PRELP PREP PRKD2 PRRC2A PRRT1 PTPN5 PTPRN2 RALA RBM42 RNF216 ROS1 RPL31 SBF1 SCAND3 SCHIP1 SHANK1 SLC25A45 SLC35F3 SLC44A2 SLC4A8 SND1 SORT1 SOX11 SSBP4 SSU72 STEAP2 SYNJ2 TCP11L1 TJP1 TLN2 TREX1 TRIM46 UBE3D UBR4 USP54 VPS52 ZBTB47 ZC3H4 ZNF813 ZSCAN31

Column: 13072_2018_211_MOESM2_ESM.xlsx-Supp_Table_13-Unnamed_4
Caption: starting our cell sorting approach, we performed an initial DNA methylation screen on unsorted 1**2**  Additional file 2. Supplementary Tables
Genes (123): ABCA2 ABHD15 ABR ACACA ADAP1 ADRB1 AGGF1 AKAP3 ANK2 ARMC12 AVPR1A B3GAT1 BCL6 BTBD3 BTN3A3 CCL28 CDC42BPB CDH22 CDKN1A CEP55 CHRNB4 CLIP4 CNTNAP1 CREG2 CRH CSMD1 CUX1 CXXC5 DTNB DUSP1 EFR3A EGLN1 ELOVL2 EMP1 ENOX1 FAM193A FHL2 FRMD5 FUT4 GALNT11 GATA6 GIT1 GOLM2 GPSM1 GRB2 GRM3 H2BC15 H2BC5 H3C6 H4C11 H4C12 HBEGF HDAC4 HENMT1 HLX HOXC4 HOXD10 HSD11B1 HYAL2 INHBA ITPK1 KCNH2 KIFC3 KLF14 LMBRD1 LRIF1 MADD MATR3 MVB12B MYBPHL NFASC NPAS4 NRIP3 NUP210 PACS2 PAPOLG PAX9 PBLD PBX4 PDE6A PENK PHLPP1 PIK3IP1 PKD2 PLPPR2 PRDM2 PRLHR RAB11FIP1 RAI1 RGS17 RGS2 SDCBP2 SFXN4 SGMS1 SLC12A5 SLC25A42 SLC8B1 SLCO4C1 SNX18 SP8 SPAG6 SPTBN4 SRPK1 ST7 TACSTD2 TEC TFAP2E THBD THOP1 TLX3 TMC2 TMEM41A TRIM59 TXNRD1 UBE2O VSIG8 ZAR1 ZFAND4 ZFR2 ZNF106 ZNF274 ZNF469 ZNF678

Column: 13072_2018_211_MOESM2_ESM.xlsx-Supp_Table_14-Unnamed_2
Caption: starting our cell sorting approach, we performed an initial DNA methylation screen on unsorted 1**2**  Additional file 2. Supplementary Tables
Genes (60): ACIN1 ALPP ANK1 ARHGEF4 ARSG ATP2A3 ATP8A2 BANP BRINP2 CARD6 CAVIN2 CMIP CSMD1 DACT3 DCLRE1C DDC DPP6 ESRRG FAT1 FGR GNG7 HLA-E HOXA3 HOXA4 IFT140 IQSEC1 KCNAB3 KCNQ1 LITAF LTBP3 MAP4K1 MCF2L MED16 MEGF6 MPL MRPS18A MYO19 NADK NAV1 NFYC NR2C2 PCDHGA4 PGLYRP1 PGRMC2 PLEKHG4 PRKAG2 PROM1 PTPRN2 RHOB RPTOR RUNDC3A SACK1H SDK2 SLC47A1 SLPI STK32C TEX26 TNXB TPO UCHL3

Column: 13072_2018_211_MOESM2_ESM.xlsx-Supp_Table_14-Unnamed_5
Caption: starting our cell sorting approach, we performed an initial DNA methylation screen on unsorted 1**2**  Additional file 2. Supplementary Tables
Genes (42): ACIN1 ALPP ARSG ATOSA ATP2A3 ATXN3 C11orf58 COL6A3 DDC EGFLAM FBLN2 FLT4 FRMPD2 GABBR1 GASK1A GATA6 HIVEP3 HOXA3 KAT6B MCF2L MED16 MINK1 MRPS18A NAV1 NEO1 NRTN NSD2 PCDHGA4 PLEKHO1 PRKAG2 PRKAR1B PROM1 PTPRN2 RPTOR SACK1H SKIDA1 SLCO3A1 SORCS2 TNXB UBAC2 UCHL3 YIPF4

Column: 13072_2018_211_MOESM2_ESM.xlsx-Supp_Table_14-Unnamed_8
Caption: starting our cell sorting approach, we performed an initial DNA methylation screen on unsorted 1**2**  Additional file 2. Supplementary Tables
Genes (74): ADAT3 ADCY3 AGAP1 AKT3 ANK1 ANKRD44 ARHGEF4 ATP8A2 CARD6 CAVIN2 CD300A CD59 CMIP CNP CUX1 DACT3 DDR1 DIP2C DNAAF5 DPP6 ERG ERGIC1 ESYT2 FARP1 FBXL18 FOSL2 GNG7 HLA-DPB1 HOPX HOXA3 HOXA4 HTRA1 IGSF9B INPP5A KCNAB3 KCNIP3 KCNJ10 KCNQ1 KIAA0930 KIRREL3 LRP1 MAD1L1 MAN1A1 MPL NAV1 NFIX NRP2 PACRG PFKFB3 PRDM16 PRDM8 PRKAG2 PRKCZ PTPRN2 PTPRS RASGEF1C RGR RPS6KA2 S100B SHANK2 SLC16A3 SPARC SPART SPATA20 STK32C TBC1D16 TEX26 TMPRSS5 TNS1 TNXB TPO UNC5A ZC3H12D ZEB2

Column: 13072_2018_211_MOESM2_ESM.xlsx-Supp_Table_14-Unnamed_11
Caption: starting our cell sorting approach, we performed an initial DNA methylation screen on unsorted 1**2**  Additional file 2. Supplementary Tables
Genes (84): ADAP1 ANKRD11 AP2M1 ARPP21 ATP2B4 ATP9A AUH BACH2 BTBD3 BTN3A3 C5orf24 CCDC124 CDKN1A CLU CSMD1 CSNK2B CUX1 CXXC5 DIP2C DPYSL2 DYNC1H1 ELOVL2 EPHB6 FAIM2 FAM111A FAM13A FAM53B FBXL18 FHL2 FKBP5 FOXP1 FUT4 GCFC2 GNG7 H3C6 H4C12 HOXC4 INF2 INPP5A IQSEC1 KCNMA1 KLF14 MADD MBNL2 NCOR2 PARN PARP3 PBX4 PHLDA3 PIK3R1 PKM PLEKHA6 PRDM10 PRKD1 PRNP PRRC2A PRRT1 PRUNE2 RAI1 RECQL5 RPL3 RPP14 RRAGD S1PR4 SH3PXD2A SLC25A42 SNAP47 SPAG6 SPTB SSBP4 ST3GAL1 SYNJ2 TBR1 TFAP2E THBD TNFRSF10A TRIM51 TUBGCP2 VPS52 VSIG8 ZAR1 ZFAND4 ZNF577 ZSCAN31

Column: 13072_2018_211_MOESM2_ESM.xlsx-Supp_Table_14-Unnamed_14
Caption: starting our cell sorting approach, we performed an initial DNA methylation screen on unsorted 1**2**  Additional file 2. Supplementary Tables
Genes (74): AHDC1 AKAP12 AMPH ANKRD11 AVEN BCO1 BICRAL CHLSN CLU CPXM2 DCP1A DGKZ DNMT3A DPYSL2 DYNC1H1 ELOVL2 EPHB6 ERAP2 FAM53B FAM78A FBXL18 FHL2 FKBP5 HHAT HSPB1 IFFO1 IGFBP5 IGSF9B ISCU KLHL21 KLK10 LY6G5C LYNX1 MAD1L1 MAGI2 MAST1 MKLN1 MPPED1 MR1 MRPL23 MTOR NCOR2 NR2F2 PARN PAX3 PKM PRDM10 PRELP PREP PRRT1 PTPN5 PTPRN2 RASA3 RECQL5 RERE RPL3 SBF1 SEZ6 SH3PXD2A SLC35G2 SNAP47 SOX11 SYNJ2 TBC1D5 TBCD TGFB3 TLN2 TMCC2 TNK2 TOLLIP TSPAN1 UBR4 VPS52 ZBTB47

Column: 13072_2018_211_MOESM2_ESM.xlsx-Supp_Table_14-Unnamed_17
Caption: starting our cell sorting approach, we performed an initial DNA methylation screen on unsorted 1**2**  Additional file 2. Supplementary Tables
Genes (84): ABR AGAP1 ANK1 ANKRD11 ARID3A ARPP21 ATP8A1 ATXN1 B3GAT1 BCAR1 BTBD3 BTN3A3 CACNA1C CBX5 CCDC124 CDC42BPB CDH5 CHRNB4 CNTNAP1 CREBBP CUX1 CXXC5 CYRIA DIP2C DTNB DUSP1 DYNC1H1 EBF4 ELOVL2 EMP1 ENOX1 FAM78B FHL2 FKBP5 FNIP2 FUT4 GCFC2 GMDS GPSM1 H2BC15 H3C6 H4C12 HDAC4 HLX HTR2A INPP5A ITPK1 ITPKB KLF14 LMO7 MADD MBNL2 MCF2L MDGA1 MYT1L NCOR2 NFASC PACS2 PBX4 PHF19 PLPPR2 PRDM10 PRKD1 PRLHR PRUNE2 RAI1 RNF220 RPS6KA1 RRAGD SLC25A42 SPAG6 SSBP4 TBR1 TFAP2E THBD TNFRSF10A TP73 TRIM59 TXNRD1 VSIG8 ZAR1 ZFAND4 ZNF469 ZNF577

Column: 13072_2018_211_MOESM2_ESM.xlsx-Supp_Table_15-Unnamed_1
Caption: starting our cell sorting approach, we performed an initial DNA methylation screen on unsorted 1**2**  Additional file 2. Supplementary Tables
Genes (101): ABR ADAP1 ADARB1 ADARB2 ADGRD1 AFF3 AGAP1 ANK1 ANK3 ANKRD11 ANKRD28 APP ARHGEF3 ARID1B ATF7 ATP8A1 BEST1 BIRC5 BNC1 BORCS5 BRI3BP C1orf159 CACNA2D2 CACNB2 CCNJL CCNY CCR1 CDH12 COL22A1 CPXM2 CSNK1G2 CTNNA1 CUX1 CXXC5 CYP27C1 DLG2 DNAJB6 EML1 EMX1 ETV6 FAT3 FGF18 FOXP1 GRIN2B HDAC4 IGFBP5 INSYN2B ITPK1 KCTD2 KIRREL3 KTN1 LCOR LMTK2 LPCAT1 MAD1L1 MAP3K13 MBNL1 MCF2L MSRA MYT1L NAT16 NAV1 NCAM1 NF1 OPCML PALD1 PHACTR1 PLCD4 PLEC PODXL2 POLR1A PRRX1 PSD3 PTPRN2 QTMAN RAB11FIP3 RAI1 RAPGEF5 RIT2 RPTOR SCARB1 SCHIP1 SDK1 SH2D4B SNTG2 SPAG9 SRPK2 STMN1 STOX2 TMCC1 TMEFF2 TMEM244 TNFSF12-TNFSF13 TTLL7 USP12 VXN ZAR1 ZCCHC14 ZEB2 ZNF469 ZNF608

Column: 13072_2018_211_MOESM2_ESM.xlsx-Supp_Table_15-Unnamed_4
Caption: starting our cell sorting approach, we performed an initial DNA methylation screen on unsorted 1**2**  Additional file 2. Supplementary Tables
Genes (78): ABR ADAM12 AGAP1 ANKRD44 ANKS1A ATG7 ATP11A BCL6 CD96 CNTNAP1 CPVL DDR1 DIP2C DOCK9 DUSP10 DUSP16 EDIL3 EGFLAM ETS1 EXOC2 EXOC6B FAM50B FHL2 FMNL2 FNDC3B FRMD4A GAB2 HDAC4 IGF1R IGSF9B KDM4C KIF25 KIF6 KLF7 KRT6B LIMCH1 MAGI2 MAP4K4 MEIS1 MOG MYLK PAX6 PDE4B PDLIM2 PHLDB1 PLD1 PLEKHG5 PMP2 PROX1 PRR5L RAPGEF5 RASSF8 RHBDL3 RYBP SDK1 SERINC5 SH3D19 SLCO3A1 SND1 SPATA13 SPATS2L SRCIN1 STK39 STOX2 TFB1M TGFB3 TGM3 TIMP2 TRIM2 TRIM26 TSPAN1 TTLL11 USP6NL XKR4 ZEB2 ZNF536 ZNF549 ZNF608

Column: 13072_2018_211_MOESM2_ESM.xlsx-Supp_Table_16-Unnamed_4
Caption: starting our cell sorting approach, we performed an initial DNA methylation screen on unsorted 1**2**  Additional file 2. Supplementary Tables
Genes (160): ABHD6 ACIN1 ACVRL1 ADPRHL1 ALPI ALPP ANO6 AP1AR ATF2 ATG7 ATP2A3 B4GALT1 BRD2 C2orf81 CAVIN2 CBFB CCDC183 CCNE2 CD44 CLN8 CLPTM1 CNOT12 COL5A1 COL6A3 CORO1B CYLD D2HGDH DAG1 DCAF4 DDC DDX39A DENND2B DENND3 DPYD DPYSL5 DTX3 DUT E4F1 EGFLAM ENOPH1 EPHB1 FGD4 FLOT2 FNBP1 FNIP2 FRYL FUT6 GABBR1 GALNS GATA6 GLIS3 GLUL GPM6A GPR155 GRK3 H3C8 HHIPL1 HOXA3 IFT52 IGSF9 IL36G ITPA IVD IVNS1ABP JAM3 KCNA10 KCNAB3 KLC1 LHFPL5 LMX1A LPIN3 LRRC8B LRRN3 LYST MAGI1 MAMSTR MAP2 MAP2K1 MAP3K14 MAPK7 MCAM MCF2L MEA1 MED16 MEPCE MIMS2 MSH5 MTCL2 MYO19 NAP1L4 NBAS NCOA2 NICN1 NID2 NPC2 NR2C2 NUCKS1 NUDT6 ORMDL2 PARD3B PCYOX1 PEG10 PER2 PEX11G PFDN5 PGF PGRMC2 PHKG1 PLEKHO1 PNLIPRP2 POMGNT2 PRKAR1B PRMT1 PRR5L PRRC2A RAVER1 RBFOX2 RBM23 RHOB RING1 RPTOR RUNDC3A SACK1H SAMD4B SCLY SEC24C SETD4 SH3RF3 SKIDA1 SLC49A4 SLCO3A1 SMO SORBS2 SPATA9 SPTSSB STX6 SUPT5H TADA1 TAL1 TBC1D3H TCOF1 TGFA TGFB1 TLCD5 TNXB TRPC7 TTC5 TUSC3 UCKL1 UFL1 VPS37C WDFY4 WIPF1 YIPF4 ZEB1 ZFP41 ZFYVE28 ZNF296 ZNF394 ZP3

Column: 13072_2018_211_MOESM2_ESM.xlsx-Supp_Table_17-Unnamed_4
Caption: starting our cell sorting approach, we performed an initial DNA methylation screen on unsorted 1**2**  Additional file 2. Supplementary Tables
Genes (132): ADGRG1 AKAP13 ANK1 AP1AR ARHGEF4 ATXN3 BAHCC1 BANP BRD3 BTBD7 C2CD2 CACNA1C CAPN2 CAVIN2 CBFA2T3 CD59 CFAP43 CHST3 CKB CLCN1 CLCN7 CLEC11A COLGALT2 CXXC5 DACT3 DAO DCAF4 DCTN1 DIP2C DLG4 DLL4 DPP6 DYNC1I1 EEIG1 ELFN1 EMP1 ESRRG FANCA FBXL18 FEZ1 FGD4 FGFR4 FGR FOSL2 FOXC1 GALNT18 GAS7 GMPR GNG7 GRIK4 HACL2 HLA-DPB1 HNRNPF IARS2 IGFBP6 INPP5A IRX3 ITGA5 ITGBL1 JAM3 KCNAB3 KCNIP3 KCNQ1 KIRREL3 KLF6 LHX6 LIG4 LIMS2 LRP1 LRRC8B LRRFIP1 LYST MAP2K3 MAP3K14 MCM7 MPL MSI2 NAXD NFIX NOSTRIN PACRG PCDHGA4 PDSS1 PEAR1 PHLPP1 PLEKHG6 PLPP4 PRAG1 PROSER2 PTPRN2 RASGRP3 RHOB RPS6KA2 RTEL1 S100B SBNO2 SCD5 SDK2 SETD4 SHANK2 SHISA7 SKI SLC16A3 SLC35F2 SLC8A2 SMO SNED1 SNTG2 SPARC SPATA20 STK32C TADA1 TARBP2 TENM4 TEX14 TEX26 TFEB TGFBR2 TMEM120B TNS1 TNXB TPO TTC7A TWSG1 TXNRD1 UNC5A WDR25 WNK4 WWOX ZEB2 ZMIZ1 ZNF28

Column: 13072_2018_211_MOESM2_ESM.xlsx-Supp_Table_18-Unnamed_6
Caption: starting our cell sorting approach, we performed an initial DNA methylation screen on unsorted 1**2**  Additional file 2. Supplementary Tables
Genes (144): ACIN1 ACVR2A ACVRL1 ADAM17 ALPG ALPP ANK1 AP1AR APOLD1 APP ARHGEF28 ATF2 ATP2A3 ATXN3 BAG6 BCL2L2 BTBD7 C11orf58 C1orf53 CALM3 CAVIN2 CBFB CCNE2 CCNI CDH1 CFAP43 CORO1B CSNK2B CTSZ DACT3 DAG1 DAO DCAF4 DDC DLG4 DUT DZIP3 EIF4G1 ELK4 ELP3 ENO3 ENOPH1 EPHB1 ERH FARP1 FAXC FBLN2 FBRSL1 FGD4 FGR GJC2 GNG7 GPR155 H3C8 HACL2 HLA-DPB1 HOXA3 HOXB1 HTR3B IARS2 IBTK IFT52 IGSF9 IKBKB IQSEC1 IRX3 JAM3 KCNAB3 KCNQ1 KIF6 KRT7 LHX6 LIG4 LIMS2 LRRC8B LSM14B LYST MAP2 MAP2K1 MAP3K14 MCF2L MIIP MPL MSTO1 MYO19 NAV1 NID2 NKX2-6 NPC2 NPLOC4 NR2C2 NXPH3 PCYOX1 PGBD2 PGF PHLPP1 PLEKHG4 PLEKHO1 PNLIPRP2 PODXL2 POMGNT2 PROM1 PSMB8 PTPN9 PTPRN2 PXN RAB22A RASSF4 RHOB RING1 RPS6KA2 RUNDC3A S100A9 SCLY SETD4 SLC7A2 SMO SPTSSB TADA1 TAL1 TARBP2 TFEB TGFA TGFBR3 TMEM120A TMEM167B TNXB TRPC7 TTC7A TWSG1 UCHL3 UFL1 UNG USP15 UXS1 VPS37C WDR47 WNK4 YAP1 ZC3H13 ZEB1 ZIC5 ZNF334 ZNRF3

Column: 13072_2018_Article_211.nxml--Gene
Caption: with Braak stage progression in neurons and glia cells, respectively (Fig. 3a, b, Table **2**)  Top 10 Braak stage DMCGs plus 25 selected CpGs from 200 top entriesLRRC8BSMOTADA1FGD4JAM3AP1ARMAP2K1HOXA3PGFLYSTATXN3ACIN1FARP1KCNQ1TFEBENO3NID2NAV1MAP2BCL2L2S100A9KIF6RHOBAPPDLG4NPC2ANK1ATF2CDH1PXNDAG1IKBKBADAM17
Genes (33): ACIN1 ADAM17 ANK1 AP1AR APP ATF2 ATXN3 BCL2L2 CDH1 DAG1 DLG4 ENO3 FARP1 FGD4 HOXA3 IKBKB JAM3 KCNQ1 KIF6 LRRC8B LYST MAP2 MAP2K1 NAV1 NID2 NPC2 PGF PXN RHOB S100A9 SMO TADA1 TFEB
